Source: Rummagene, which extracts columns of genes from supplementary tables. Genes are given as human symbols even where the study used another organism, and not in the table's order.

Genes (21): AQP5, ATP2B4, BTG1, CELSR1, CELSR2, GNG5, GRHL2, GRID1, KCNJ14, KCNK2, MITF, MYRIP, NCS1, NEFL, PEX19, PPP2CA, RDX, RYK, SLC12A5, SLC6A6, ZCCHC3
Column: v1.xml-Table_1-Gene_Symbol

Genes (18): AQP5, ATP2B4, BTG1, CELSR1, CELSR2, GNG5, GRID1, KCNJ14, KCNK2, NCS1, NEFL, PEX19, PPP2CA, RDX, RYK, SLC12A5, SLC6A6, ZCCHC3
Column: v1.xml-Table_2-Gene

Paper: PMC2830307
